Paper: PMC11930185 (part 1 of 3)
Gene lists read by software from the paper's tables and supplementary files (Rummagene). Names were converted to human gene symbols, whatever the organism studied; row order is not kept.

Column: mmc3.xlsx-S2A-Unnamed_2
Genes (81): TUBA1C, CBR3, HIBCH, ALDH9A1, MRPS25, PTK7, ATP2B2, GLOD4, CARS1, CC2D1B, STUB1, OPA1, USO1, SLC39A10, CLIC5, EMC1, KIF21A, DACT3, BAG3, ELMOD1, CALCOCO1, OTUD7B, KANK4, MACF1, EPB41L1, WDR7, BCLAF1, SCRN2, BCAN, ECH1, DOCK3, LRPPRC, GPD1L, GOLGA3, PDXP, SEPTIN5, BCAR1, NIT2, MCU, SPTA1, F3, PREPL, IMPA1, BOLA3, GCA, SART3, ARHGEF11, LRFN5, RHOT2, BCAS1, DTD1, RCN2, UAP1L1, SNX12, MTX2, MPP3, INPP5B, MAP1B, TBCE, VAMP1, AAK1, ALDH1B1, SERPINA6, TAMALIN, RELCH, ALB, SPART, DAP3, PYROXD2, ZNG1A, MAGI1, PALM2AKAP2, SYNM, TDRKH, MPDZ, BSN, CHCHD6, PRTFDC1, MCCC1, NUP210, NCDN

Column: mmc3.xlsx-S2B-Unnamed_3
Genes (528): ATM, NEFL, LRRC39, HMGB1, SLC12A2, DMTN, SHFL, TTR, SMNDC1, SLC66A2, ATF3, ZFYVE28, MRPS7, ERGIC3, ATP5MJ, MXRA7, LGALS9, MAGT1, NETO1, ERMN, RAB8B, CEP295NL, GNA12, PPP2R1B, MT-CO3, RIMKLA, BLK, PLS3, EPDR1, SLC25A18, SH3BGRL2, ART3, MDH2, DCAF12L1, ACOX1, MOG, SLC22A4, RPL35, XPO4, ZDHHC13, CAMK2N1, GTF2A1, ANAPC13, PRX, TAF2, SETD4, RAB30, GPX4, HIVEP2, DPF1, CABP1, MMGT1, SLC25A4, ZDHHC2, NPC1, WASF2, TXNL1, MT-CYB, MPZ, HAUS1, RAF1, NCKAP5L, DYRK1B, DNAH5, ARAF, SYBU, PTPN2, ATP5PO, CLASRP, COL18A1, CLIC5, PSAP, AQP4, ACP1, FITM2, GSS, ATP7A, SLC2A3, UNC79, COG5, GADD45GIP1, THOC2, EPS8L2, DNAH6, NAPRT, MTCH1, MBOAT2, DNAJC19, MRPS27, RAB9B, MRPS16, HOOK2, MAG, NDUFV3, PSMB8, TSC22D2, SIK1, C1QL2, KHDRBS2, KCTD17, ANO4, IL1RAP, MYH15, TSPAN6, BECN1, MCRIP1, CDC42EP2, DNAJC10, ARB2A, GATB, RPL27A, SSR1, RAB35, CBFB, RIGI, PMFBP1, NAT8, DNLZ, R3HCC1, MX1, MCRS1, PPDPF, CAVIN1, AQP11, LHFPL4, TXN2, MPZL1, HDGFL2, PIK3R3, BACE1, SERINC1, GDPD1, NUDC, PARL, ESRP2, FOXO1, CHRNB2, MPHOSPH8, ASNSD1, MYL12A, ALG3, TSPAN33, CD99, RAB27A, PDE1C, SELENOO, GNG4, CAMK2N2, FAM162A, RAB43, MYL9, RAB37, ASH1L, SERF1A, JPT1, AFAP1L2, CHDH, ARPC5, ALG12, SLC17A6, SDC4, CCDC18, ARFGAP3, MRPL14, KCNH7, KCNG2, CNIH2, BUD31, TSPAN15, RPL9, MICALL2, ACHE, EFHD1, QPRT, LSM14A, NCK1, IREB2, SLC6A11, ARHGAP33, PCNA, HM13, ATR, ARAP2, LBH, SCN4B, NIPAL3, GNB2, MEST, KRTCAP2, AGPAT4, MANF, RPLP1, DENR, CD9, SERINC3, RHOA, AK3, RPL35A, ATG4B, ARHGAP31, CPS1, DNAJB12, SNRNP27, GNA14, MRPL44, SLC35F1, GOLM2, MORC4, NPM3, RPL26, P2RY12, DNAH8, CEP55, NIPA1, PGGT1B, YY1, SH2D3C, HMGN2, DCTN3, KDELR1, SCRN3, TWF2, IGLON5, PLA2G7, INIP, UQCRB, SLC6A5, KRT5, TXNL4B, GRAMD4, MOSPD2, STARD3NL, C1QL3, COP1, KCNA2, VSTM2B, RPL37A, MCFD2, EFHD2, YIPF5, PAFAH1B2, HDHD2, CP, CNN2, FLRT3, RPS5, MYL10, FXYD6, ATCAY, ZMYM1, MIER1, FBLL1, FLOT1, SPRYD4, LRRTM1, CSNK1G2, SERPINC1, SLC7A10, CELSR3, HK2, MPDU1, CPLX1, ALDH3A1, MRPS28, IL1RAPL1, TRIM21, COX6A1, TNFAIP8, NR2F1, RALYL, CENPE, RAB8A, KRT79, SEC13, DCAF6, EPHX4, ANKRD63, KCNC2, NFIX, LZTS2, CENPF, CLDN10, SPPL2A, PCNX2, MT-ATP8, DPY30, LYPLA1, NUCKS1, MED23, ALG11, DPY19L1, PDF, CSF1R, ARPP21, NDUFA9, KIF27, THUMPD1, GMPR, EBAG9, HMGN1, CSNK2B, SNAP23, PCNP, RPL38, THRA, GYG1, TAF11, ICE1, CTIF, TMEM126A, TRPM1, GM2A, CAV1, EFNB1, DMAC2L, MPC1, CDKN1B, MRPL19, NMRK1, SUPT5H, SLC38A2, GNAT2, APOD, NDUFA3, MAP2K5, MME, ARHGAP4, TUT4, ADCY6, ZFAND2B, KAT7, CLEC2L, CYTIP, FN3K, NUDT1, ADRA2A, ITIH5, CDA, SLC6A9, SETDB1, PTMA, TMEM151B, COLEC12, VSTM4, SFN, SET, DNAJB2, RPS20, ANKS3, ORC2, SLC6A4, TXNDC16, TAPT1, EMC6, CALB1, POLR1C, SLC30A3, DNAJC25, IFT140, FNTB, ERCC1, GPM6B, MYADM, UBQLN4, PPP4R2, RAB5IF, PPP3R1, IFIT1, CDC26, DFFA, FGL2, SLC25A22, RPS24, NRBP1, ARSA, GPX3, SCAMP2, LACTB2, PLCH1, CSNK1G3, PPP1R17, CBY1, RAB29, CALM1, SNX3, NFIA, DIPK1B, PVALB, TXNDC9, LRSAM1, FGF12, ATP5MK, SLC39A3, HSPBP1, BLMH, URI1, MYOC, DHRS7, ABCB11, SLC20A1, COL14A1, TMEM106B, EVL, RWDD4, FBXO30, RAB26, NUAK1, ADPGK, EXOSC8, SLC13A3, ANKRD13A, HACD3, SLC6A1, MFSD2A, SLC35B2, SCAMP4, FKBP10, MAP2K2, CCDC92B, GNG5, CDS2, SLC16A1, TMEM33, EMC3, SMIM7, MAVS, SCN2B, ABRACL, SLCO3A1, PDE6A, GET1, ELOVL5, TRIM33, CYSTM1, METTL27, IBA57, THBS1, FLOT2, CASP3, ATOH7, WDR77, ALDOB, PGAM2, CBLN4, CD82, PNKD, SLC14A1, BHLHE40, RPS2, AMPD1, UBXN1, THEM6, SMC2, ENPP2, CELF4, SNX12, NPHP3, GLUL, SLC6A7, PMCH, DEGS1, TMEM63B, GOSR2, ZDHHC20, MIEN1, PSEN1, TSPAN7, ETNPPL, SLC43A1, ATPAF2, SYTL5, TIMP2, AKR1C1, NMNAT1, MCM10, PKIA, ITPK1, UBQLN1, CEND1, RPS27A, MAGED1, POLR1A, SNUPN, EEF1D, SRSF7, MYL12B, DGAT1, GNB4, FDX1, RPS23, MSRB3, SLC25A3, PDPN, LMTK3, ENDOG, MYL1, TMEM168, HMGCS1, LIMK1, NQO2, DCAF11, PDAP1, RBM45, ZNRD2, ESAM, SLC7A5, CERS2, UROD, FGF1, H1-4, NDUFAF4, F12, NEGR1, LMAN2, RASGRP2, HMGN3, FAM219A, ZDHHC5, SRPRB, TMEM47, SLC25A5, VBP1, AP1G2, ARPC5L, SEC23B, ATP5PF, RPL14, SRSF3

Column: mmc4.xlsx-S3A-Unnamed_3
Genes (486): NHLRC2, HOOK3, CBR3, MOB1A, COG8, PDHX, ARMH3, NT5C2, CBFB, CAT, NUDT16, RGS12, MTFP1, PIGG, NDUFV3, AMACR, VWA5B2, CDS1, FHIT, GLT1D1, STON2, PHLPP2, SLC13A5, ENDOG, YRDC, UBE2O, MAVS, INSR, CPNE1, HDAC6, SARS2, S100A1, VPS52, L3HYPDH, F12, DNAJB11, SGSM3, SORD, SPECC1, CHID1, UAP1L1, PPIH, TRIM21, UNC80, SCN1A, DNAJC3, LZIC, SNRPA, YARS2, KYAT3, GNPDA2, ABCC4, NT5C3A, PRKACB, NQO2, MAX, RPS2, FUCA2, TATDN1, APMAP, BPHL, SZRD1, QRSL1, SDF4, RBBP6, DGUOK, NCOA7, CPOX, NIT2, RBM27, PANK1, ACAA2, HSPA5, MATK, NDUFAF7, HSD17B12, NOL3, TMEM126A, AP3B2, NUB1, IL1RAP, SNX16, SRP72, RIC8A, FKBP15, ERO1A, DCXR, AKR7A2, PARK7, ABCB4, TXNL4A, ACADVL, GOLGA4, PPP1R3G, TMLHE, ABHD3, FLAD1, RCN1, PREX2, NADSYN1, NRBP1, EFL1, MPC2, ARHGEF10, GPT, GAPDH, TNC, PLA2G7, DMAC1, EIF2B1, DNAJC28, KCNA1, NUBPL, ACYP2, CNRIP1, EXOG, HLCS, DBNDD1, HRG, KCNQ3, RDH14, KCTD13, CAMKMT, ACADM, GGACT, ABCA1, GRIK2, HMGCL, KCTD4, ARRB2, TTLL12, SFR1, CALB2, TRAPPC12, CSDE1, MCEE, FCHSD2, LGALS9, USP54, HIP1, PHYKPL, CMPK1, IVNS1ABP, CBR1, RINT1, TOR1AIP1, LRRC45, ACSF2, CYP7B1, AZI2, GNAO1, CCDC90B, SEC23IP, CRPPA, FCER1G, AZGP1, IGFBP7, ACADS, ATAD3A, MECR, MX2, PPP2R2B, ETFDH, SLC8A3, GSS, FAH, IPO9, PNPO, VWF, SLC27A2, FAM221A, DUT, ADHFE1, BLVRA, LARP6, PFKFB3, SELENOW, ZC3H13, LIAS, FNTB, ABCA8, FETUB, CASK, NAP1L1, BSDC1, AGL, PITHD1, KCNIP3, SBNO1, CDH11, TRAPPC8, SPIN2A, SMAP1, UNC5C, NMD3, METTL27, STAM2, TRIM2, SEC14L2, PLA2G6, SLC27A3, PDK1, TRAP1, HDHD2, CA14, NAPEPLD, TMEM230, ERAP1, ZFYVE9, MEAK7, KHK, KHDRBS1, KYAT1, UBE2M, PTPRA, MAP1A, FLOT2, CIAPIN1, FIS1, DCC, NUBP2, AIFM3, PRODH, CCDC91, PFKFB2, PPIL3, HADH, APBB1IP, SMPD1, LAMB2, ANKRD16, PDYN, RAB3B, GLRX3, GSTA1, SUPT5H, LRRC8D, ALDH9A1, RAB3C, PRKAR1A, B3GLCT, TUSC2, WIPI1, NTM, SYTL5, MTRES1, ARHGAP1, FCSK, DNM3, CCDC177, AHSG, EPM2A, CLYBL, PDLIM5, PADI2, EDEM3, DECR1, MPDU1, GSTA3, SLC6A5, TAOK1, TMEM143, ARHGEF37, EDC4, LMOD1, TMEM186, OXSM, SLC1A4, CMBL, ALDH1L1, COX5A, EVA1A, AKAP1, PATJ, RBBP9, ABHD11, PLS1, SCRN3, DDT, AMPD3, SCRN2, ARPIN, FLOT1, AVL9, DZIP1, MIEF1, TALDO1, TRAPPC13, WWP1, CBS, MXRA8, CYB5R1, SLC22A4, DTYMK, PITRM1, SQOR, JAGN1, FUNDC2, TRAPPC11, CCZ1B, MTR, NANS, UBXN2B, LSS, MTIF2, CAST, GANC, JCAD, GFM2, CARS1, ETHE1, WDR81, PIK3C2A, SV2C, STUB1, DDHD1, WDR37, ARF5, SULT1A1, NAPG, ATXN10, GGT7, OGA, WBP4, GOLIM4, ZNG1A, VAC14, GSK3A, GLYCTK, PTGR3, SYTL2, SLK, SLC25A20, FABP4, CCDC85A, CSNK2A2, KLHDC4, PRKAR2A, VPS37C, RPA1, CAMK1, MITD1, THNSL1, ME3, APEH, RNF114, AARS2, SLC25A44, PLXNA4, PLPP3, MTCH1, ELP4, ACO1, ETNPPL, PPP2R5D, ABCA2, PTRH2, MAP3K10, PCBD2, IMPA1, DNAJB2, TMEM245, ATP5F1A, ODR4, VPS50, AGK, CHAC2, ANXA3, PHACTR4, GSG1L, COBL, ALPL, DTD1, PPCDC, PM20D2, SRSF3, SLC39A12, TXNDC16, DDC, SASH1, NUP54, GLB1, TOM1, FDX2, PGAP1, CCN3, TBC1D13, FH, BCR, FAHD2A, TBC1D9B, EHD3, CCDC127, BORCS5, ATP6AP1, VTI1A, SREK1, MAT2A, GEMIN5, PYROXD2, PLEKHA7, PFAS, HSD17B8, FAM151B, CEP131, GSTA4, AMFR, OSGEPL1, SLC13A3, POMK, TRPV2, PDXK, ARHGEF10L, PIGBOS1, STX17, RABEP2, SEPTIN3, PLCD1, ARSB, MX1, UBE2Q1, TMEM177, F3, DNAJA3, DPH5, RETSAT, AK3, NDUFB3, NCOR1, WDR91, LHPP, LHFPL2, KTI12, TKFC, FABP5, UBLCP1, DHODH, LARS2, ARHGEF11, SCFD1, AOX1, DGKA, TARS3, PTER, NCDN, ORAI1, HMG20A, RABEP1, PFN1, FPGT, LRSAM1, GLCCI1, CD151, ELMOD2, DOP1B, PHB2, ZC3H7B, CST3, GSTZ1, SELENOO, ASMTL, SCRN1, MKNK1, ACAD9, PRTFDC1, FAM50A, FECH, SYNPO, PCCA, FASTKD2, TARS2, PCCB, DOP1A, NUDT12, STMN1, PFKFB4, VPS13C, OXR1, OSBPL1A, ATG7, LXN, TEN1, GALE, SARDH, ADPGK, PYGL

Column: mmc4.xlsx-S3B-Unnamed_3
Genes (361): EDC4, ARHGEF10L, NHLRC2, UBE2O, RPRD1B, MAVS, FAM151B, LMO7, ENDOG, NDUFS8, ITPKA, AK3, KYAT3, CDS1, ABHD11, SLC38A2, KCNIP3, FCSK, PDYN, PRKACB, TTLL12, REPS1, ARHGEF37, AKR1E2, PADI2, DNAJC28, DECR1, NUDT12, NOL3, SQOR, NADSYN1, ALKBH6, CHID1, HMGCL, TCP11L1, RAP2A, ZC3H7B, PYROXD2, GLCCI1, GMPPB, CORO6, ALDH1L1, GLT1D1, PFAS, GLB1, BLVRA, SQSTM1, SPARCL1, STMN1, KBTBD11, DYNC2LI1, ARSB, PACSIN2, NUBP2, CIAPIN1, DCXR, GHITM, SLC13A5, EFL1, OXSM, NQO2, ASMTL, ETFDH, PCCA, DTYMK, SARDH, GAPDH, MT3, KTI12, PLCD1, IL1RAP, MX2, ME3, TRAPPC8, SYNPO, GSTA4, PDHX, NDUFB3, PCBD2, FAM221A, PIGG, ALDH9A1, NTM, ACADM, TMTC3, SLC13A3, SLC44A2, CRPPA, AMACR, MCEE, APEH, ARRDC1, EXOG, LHPP, ACADS, LAMB1, ATAD3A, MX1, NCOA7, CEP131, LMOD1, ABHD3, PRODH, EVA1A, CHP1, NUBPL, STUB1, HOOK3, NDRG4, TRPV2, L3HYPDH, NFIA, TST, CNRIP1, NAP1L1, TMEM186, THNSL1, DOP1B, SCFD1, KHK, GSTO1, TBC1D13, ITSN1, GLOD4, ATXN10, HSD17B8, DUT, DCDC2, SEC14L4, COX4I1, GABRA5, OXR1, ADHFE1, ACAA2, VTI1A, RCN1, TKFC, PHACTR4, MERTK, ABHD17B, CAST, FUCA2, MTR, FASTKD2, SEC14L2, FUNDC2, FLAD1, GTPBP4, CZIB, TOR1AIP1, GANC, YRDC, TRMU, SORD, ORAI1, SLC25A20, FABP4, AMPD3, PGAP1, AMDHD2, F3, INPP5B, MECR, AGK, DGUOK, SCRN1, PLA2G7, CDR2L, NT5C2, PLA2G6, PFKFB2, YARS2, DDHD1, EIF2B1, PAK1, PLS1, PATJ, INSR, ANKRD16, AKAP1, MPC2, TOM1L1, CBR3, NIT2, CTBS, KYAT1, TALDO1, FKBP15, OSGEPL1, BPHL, ACYP2, CALB2, CLYBL, LARS2, GOLIM4, PDE5A, DHODH, UBXN2B, SEC11C, PACS2, SELENOO, SCRN3, PITRM1, GFM2, SLC39A12, PFN1, SDF4, D2HGDH, ROBO1, LSS, MTRES1, UAP1L1, AIFM3, SLC25A44, CLINT1, PNPO, CPOX, SH2D3C, ADPRS, CBR1, VPS37C, CUTA, TMEM126A, CDH20, MRPL40, MTFP1, SLC30A9, NHP2, SLC22A4, STAM2, NANS, S100A1, SUPT5H, FECH, SPECC1, CMBL, HSD17B12, MXRA8, ATE1, ABCB4, QRSL1, KCTD4, SPTB, PYGL, ZMYND11, FAH, TMEM177, EML6, LYRM1, NT5C3A, RAB3C, GSTZ1, ADPGK, HDHD2, GGACT, SARS2, PPID, CPNE1, CD151, PDXK, ANXA6, AS3MT, DPH5, ITGA1, ARMH3, IVNS1ABP, PDK1, RABEP2, PTER, FNTB, SYTL2, STRN3, BRAF, VWF, SLC1A4, ATG7, ARRB2, RBBP9, SCRN2, IMPA1, WDR20, WWP1, FARP1, HLCS, POMK, ACP1, SDSL, DNAJC3, PDLIM5, NUB1, AARS2, NMD3, TMLHE, CBS, EPM2A, CASK, SLC25A33, HNMT, DEPDC5, PALM2AKAP2, PANK1, MTCH1, ABRACL, MAP1A, RAB1A, NUDT16, CKMT2, LRRC45, NDUFV3, ARHGEF11, CAMK1, LAMP5, ENOPH1, CCDC90B, CARS1, DGKA, CSDE1, IPO13, ZFYVE9, TRAP1, PLPP3, CARMIL2, PAICS, ACSL1, TARS3, WIPI1, NDUFAF7, RETSAT, CAT, ANXA3, TCOF1, STX17, IPO9, NAPG, SMPD1, SGSM3, FHIT, LIAS, GALK2, LRSAM1, GSTA1, ARPIN, AZI2, SNX30, METTL27, HGS, ETHE1, SEC23IP, CRACD, CCDC32, GSTA3, VPS52, GOT2, PHACTR2, CCN3, VAC14, NAPEPLD, PREPL, CCZ1B, DDC, PARK7

Column: mmc4.xlsx-S3C-Unnamed_3
Genes (330): RPL26, VWA5B2, ALDH1L1, FABP4, MXRA8, ZNG1A, SELENOO, VPS52, ABCC4, ALPL, EIF4A1, IMPA1, PPCDC, RETREG3, ATAD3A, DUT, ME3, NAPG, CCDC85A, VWF, PLA2G6, GALE, PLCD1, TMEM230, CBR3, FAM184A, PITRM1, STXBP1, PPIH, DNAJC28, OTUD6B, KYAT3, SERPINA4, POLR2D, ALDH9A1, AARS2, ATXN10, RALB, ACVR1C, METTL27, NOL3, LRRC8C, ARMH3, EEFSEC, SMPD1, ACSS3, EIF3D, AHSG, KTI12, VAC14, ACAA2, TOR1AIP1, HSD17B8, FLAD1, NT5C2, STUB1, MX2, DDC, F3, IL1RAP, BSDC1, TMEM205, GOLGA4, RNF170, PTER, SLC39A12, NUDT16, MTFP1, KLHDC4, GATD1, RBBP9, TXN, RAPGEF5, TOM1, DTYMK, AGL, ARRB2, HOOK1, DDHD2, LIAS, FUCA2, WIPI1, PYROXD2, PPIL3, AKAP1, FH, HLCS, NIT2, NRBP1, SLC25A20, STAT6, AOX1, MTMR1, PDLIM5, OXSM, UAP1L1, ETNPPL, CPNE1, CEP131, LSS, H2AX, PLA2G7, CMPK1, DTD1, STX7, SLCO3A1, QRSL1, PNPO, PRTFDC1, PREX2, ANKRD16, CAT, ANXA3, RAB3B, LRSAM1, PRICKLE2, FPGT, MTR, PTGR3, SLC22A4, CRPPA, EFL1, ISOC1, NHLRC2, TTLL12, NUBPL, MRTFA, DNAJB2, SERPINB9, SORD, CBR1, RETSAT, DNAJC2, PANK1, F12, HDHD2, SCAMP4, FGF1, FCHSD2, LHPP, NUBP2, HADH, ABCB4, SUPT5H, DNAJC3, EPM2A, ARHGEF10L, SCRN1, ACO1, PARK7, CAMKMT, NDUFV3, ANAPC7, SARS2, DAP3, OSGEPL1, CBS, ZFYVE9, WWP1, FABP5, KCNIP3, ENDOG, PIK3C2A, CCZ1B, TRAPPC8, NAPEPLD, CIAPIN1, TKFC, GSTA1, TBC1D24, MAP7D2, PRODH, TRPV2, DDHD1, PRKAR2A, PEX5L, UBE2O, SARDH, HOOK3, PHACTR4, PCBD2, DGUOK, PPP1R3G, ATG7, CAMK1, BLVRA, CCDC91, CMBL, RPL14, AGAP2, CCDC127, GSTZ1, GALNT16, FHIT, DENND11, TARS3, GNB1, FAH, OSBPL1A, RPA1, CD151, STX17, SLC13A3, TSC22D3, CDH19, GSTA3, EDC4, STON2, SLC27A2, RCSD1, MACF1, APBB1IP, PRPH, GSTA4, SNX16, THNSL1, CAB39, ASMTL, TBC1D9B, SQOR, SLC1A4, AUH, CRABP2, LGALS9, SPTA1, VTI1A, KCTD4, EVA1A, SLK, MX1, UBXN2B, SEC23IP, PDHX, MTIF2, PLS1, VPS37C, RNF114, ARHGEF11, GLB1, PGAM1, TBC1D2B, DBNDD1, TMLHE, TGOLN2, PDXK, ASPSCR1, HM13, DHODH, NUDT12, CYP7B1, SULT1A1, TARS2, RAB12, SCRN2, CNTN6, NCOA7, GAPDH, RELCH, DGKI, FCSK, PLCH1, ACBD7, MATK, CACNA1E, HIBCH, AK3, ERO1A, MAVS, OCLN, EPB41L3, DECR1, GEMIN5, FECH, MIEF1, EXOG, INSR, CLYBL, PRKAB2, THEM4, DIP2A, DFFA, TATDN1, RAB6A, ACADM, PCCA, PHYKPL, RALGAPB, UNC5C, GFM2, TMEM126A, ACADS, CSDE1, EIF2B1, FUNDC2, FAM151B, BPHL, CCN3, NTMT1, LMOD1, GLRX3, TRIM21, DPH5, TOP3B, DCXR, OGA, GSS, KARS1, WDR81, CHID1, GSTM1, CARS1, IVNS1ABP, SKIC3, SBNO1, LXN, APEH, CDH11, VPS13C, ACYP2, ABHD11, SLC27A3, ABCF3, KIF13A, LARS2, SCRN3, NQO2, HIP1, PAXX, NADSYN1, PFKL
